Gene lists read by software from the paper's tables and supplementary files (Rummagene). Names were converted to human gene symbols, whatever the organism studied; row order is not kept.

Genes (1946): AAGAB, AAMDC, AASDH, AATF, ABHD14A, ACAP1, ACAP3, ACAT2, ACD, ACOT8, ACTA1, ACTG2, ADAP1, ADI1, ADISSP, ADK, ADM5, ADRM1, AFG1L, AGER, AGPAT2, AIG1, AIMP1, AIP, AJM1, AK1, AK2, AK5, AKAP8L, AKT1S1, ALCAM, ALDH16A1, ALDOA, ALG1, ALG3, ALG8, ALKBH2, ALKBH3, ALKBH7, ALYREF, AMDHD2, AMH, AMN, ANAPC11, ANAPC15, ANAPC4, ANG, ANKRD12, ANKRD16, ANKRD39, ANKS3, ANO10, ANP32B, ANTKMT, ANXA2, AP2S1, AP5S1, AP5Z1, APOA1, APOC1, APOE, APRT, ARFGAP2, ARFRP1, ARHGDIA, ARHGDIG, ARL16, ARL2, ARL3, ARL4A, ARL6IP1, ARL6IP4, ARMC5, ARMS2, ARPC1A, ARPC3, ARPC4, ASNSD1, ASPHD1, ASPSCR1, ATAD3A, ATAD3B, ATF7-NPFF, ATG101, ATG4B, ATIC, ATOX1, ATP5F1C, ATP5F1D, ATP5F1E, ATP5IF1, ATP5MC1, ATP5MC2, ATP5ME, ATP5MF, ATP5MG, ATP5MJ, ATP5MK, ATP5PD, ATP5PF, ATP5PO, ATP6V0A1, ATP6V0B, ATP6V0D1, ATP6V0E1, ATP6V0E2, ATP6V1B1, ATP6V1B2, ATP6V1E1, ATP6V1F, ATXN10, ATXN7L2, AUP1, AURKAIP1, AURKB, AURKC, AVEN, B3GALT6, B3GAT3, B4GALT2, B4GALT7, B9D2, BABAM1, BABAM2, BAD, BAG1, BANF1, BAX, BBLN, BBS7, BCAP29, BCAP31, BCAS4, BCAT2, BCCIP, BCL2L12, BCL7C, BFSP1, BHLHA9, BIN1, BIRC5, BLM, BLOC1S1, BLVRA, BMS1, BNIP1, BOK, BOLA2B, BOP1, BORCS7, BORCS8, BPNT1, BRCA2, BRI3, BRICD5, BRK1, BRMS1, BSG, BTF3, BTF3L4, BUD23, BUD31, C12orf57, C14orf119, C15orf40, C15orf61, C18orf21, C19orf25, C19orf53, C19orf81, C1orf122, C1orf159, C1orf35, C1orf53, C20orf96, C2orf76, C4orf33, C5orf63, C6orf52, C8orf33, C8orf58, C8orf76, C8orf82, CA11, CABYR, CACFD1, CAMK1, CAMK2N2, CAMTA1, CAPNS1, CARMIL2, CCDC106, CCDC107, CCDC12, CCDC124, CCDC134, CCDC137, CCDC150, CCDC159, CCDC167, CCDC22, CCDC24, CCDC28B, CCDC43, CCDC61, CCDC78, CCDC85B, CCDC86, CCER2, CCL2, CCL3L3, CCNB1IP1, CCND1, CCNQ, CCNY, CCS, CCT2, CCT3, CCT4, CCT7, CCT8, CD101, CD151, CD320, CD59, CD63, CD81, CD99, CDC123, CDC16, CDC25C, CDC26, CDC34, CDC37, CDH18, CDK10, CDK11A, CDK2AP2, CDK5, CEACAM19, CEBPZ, CEBPZOS, CENPB, CENPM, CENPN, CENPS, CENPT, CENPV, CENPW, CENPX, CEP15, CEP295, CERS1, CERS4, CERS5, CETN2, CFAP119, CFAP410, CFAP47, CFAP68, CFDP1, CFL1, CFP, CGRRF1, CHCHD1, CHCHD5, CHCHD6, CHCHD7, CHEK1, CHEK2, CHLSN, CHMP2A, CHMP6, CIAO2B, CIAO3, CIB1, CIB2, CIMAP3, CINP, CISD1, CISD3, CITED1, CITED4, CKB, CKLF, CKS1B, CLBA1, CLDN3, CLDND2, CLEC11A, CLIC1, CLMB, CLN5, CLPP, CLTA, CLTB, CMTM7, CMYA5, CNFN, CNIH2, CNIH4, CNOT10, CNPY2, CNPY3, COA3, COA8, COG3, COL16A1, COL7A1, COMMD1, COMMD3, COMMD4, COMMD6, COMMD7, COMTD1, COP1, COPB1, COPE, COPG2, COPRS, COPS3, COPS4, COPS6, COPS9, COPZ1, COQ3, CORO7, COTL1, COX14, COX16, COX17, COX4I1, COX5A, COX5B, COX6A1, COX6B1, COX6C, COX7A2, COX7B, COX7B2, COX7C, COX8A, COXFA4, CPNE7, CPSF3, CPTP, CPVL, CRACR2B, CREB3, CRELD2, CRIP2, CRIPT, CRYBB2, CRYGS, CSAG1, CSAG3, CSE1L, CSNK2B, CST3, CSTB, CTAG2, CTDNEP1, CTNNBL1, CTSD, CTU1, CTU2, CTXN1, CUTA, CWC15, CWF19L1, CXXC1, CYB561D2, CYC1, CZIB, DAD1, DAPK3, DBI, DCAF13, DCAF8, DCLRE1A, DCTN3, DCTPP1, DCXR, DDRGK1, DDT, DDX1, DDX19B, DDX39A, DDX49, DDX50, DDX52, DDX56, DEAF1, DECR2, DEF8, DENND4A, DERL2, DEXI, DGCR6, DGCR6L, DGUOK, DHRS4, DHRS4L2, DHRS7, DLL3, DMAP1, DMKN, DMPK, DNAAF2, DNAJB2, DNAJC15, DNAJC17, DNAJC2, DNAJC30, DNAJC7, DNAJC8, DNAL1, DNASE1L2, DNPH1, DNTTIP2, DPCD, DPF1, DPH5, DPH7, DPM2, DPM3, DPP7, DRAP1, DRC9, DRG1, DSTN, DTNB, DTNBP1, DTYMK, DUS1L, DUS2, DUSP15, DUSP2, DYNC1LI1, DYNC2I2, DYNLRB1, DYNLT1, DYNLT2B, DYRK4, EBNA1BP2, EBP, ECH1, ECHDC1, ECHS1, ECI1, ECSIT, EDF1, EEF1AKMT1, EEF1D, EEF1E1, EFNA4, EFNA5, EGFL7, EGLN2, EIF1, EIF2A, EIF2B3, EIF3B, EIF3CL, EIF3E, EIF3F, EIF3G, EIF3I, EIF3K, EIF3M, EIF4E2, EIF4EBP1, EIF5A, EIF5AL1, EIF5B, EIF6, ELAC1, ELMO3, ELMOD2, ELOB, ELOC, ELOF1, EMC10, EMC3, EMC6, EMC9, EMP3, ENDOG, ENDOV, ENHO, ENKD1, ENO1, ENO3, ENY2, EPHX1, EPHX3, EPN1, ERAL1, ERC2, ERCC1, ERCC6L, ERCC6L2, ERGIC2, ERGIC3, ERI3, ERMARD, ERP44, ESD, ETFB, ETHE1, ETV2, EVA1B, EXOSC1, EXOSC4, EXOSC5, EXOSC7, EXOSC8, EXOSC9, FAAP20, FABP5, FAF1, FAM120C, FAM169A, FAM174B, FAM174C, FAM193B, FAM204A, FAM209B, FAM229B, FAM234A, FAM3A, FAM50A, FAM78B, FAM89B, FANCD2, FANCI, FAR1, FARSB, FASTK, FASTKD2, FAU, FBF1, FBL, FBLL1, FBXL15, FBXO25, FBXO44, FBXW4, FBXW9, FCER1G, FCF1, FCGRT, FDXR, FERMT3, FERRY3, FGF8, FH, FIBP, FIP1L1, FIS1, FITM1, FIZ1, FKBP1A, FKBP1C, FKBP2, FKBP4, FKBPL, FLYWCH2, FN3K, FNDC10, FNDC4, FNTA, FNTB, FOLR1, FOS, FOSL1, FOXL2, FPGS, FTH1, FTL, FUNDC2, FXN, GADD45GIP1, GAGE2A, GAL, GALR2, GALR3, GALT, GAMT, GAPDH, GARIN5A, GATD3, GCAT, GCHFR, GDE1, GDPD3, GDPGP1, GEMIN6, GEMIN7, GEMIN8, GFER, GFUS, GINS2, GIPC1, GLA, GLCE, GLO1, GLTPD2, GLYCTK, GMDS, GMPPA, GMPS, GNB2, GNG3, GNG5, GNL2, GNL3, GOLGB1, GPAA1, GPATCH3, GPATCH4, GPBAR1, GPC3, GPHRA, GPN1, GPR137, GPR3, GPS1, GPT, GPX1, GPX4, GRB7, GRINA, GRN, GSTO1, GSTO2, GSTP1, GSTZ1, GTF2E2, GTF2H5, GTF2IRD2, GTF2IRD2B, GTF3A, GTF3C6, GTPBP6, GTSF1, GUK1, H1-2, H1-3, H1-4, H2AC20, H2AC21, H2AC4, H2BC18, H2BC9, H3C1, H3C13, H3C7, H4C11, H4C5, HACL1, HAGHL, HAMP, HAUS1, HAUS7, HCFC1R1, HCST, HDAC10, HDAC3, HDDC2, HDGFL2, HEMK2, HENMT1, HERC6, HES4, HEXD, HGH1, HIGD1A, HIGD2A, HIKESHI, HINT1, HINT2, HIRIP3, HK3, HM13, HMCES, HMGB3, HMGN2, HMGN5, HMOX2, HMX1, HOMER3, HOXC9, HRAS, HSCB, HSD17B1, HSD17B10, HSD17B3, HSDL1, HSPA14, HSPA4, HSPA6, HSPA8, HSPB1, HSPBP1, HSPE1, HUS1B, HYKK, ID1, IDH3B, IDH3G, IER2, IER5L, IFI27L2, IFI35, IFI6, IFT22, IFT25, IFT38, IFT43, IFT88, IFTAP, IGBP1, IGFBP4, IGFBP6, IGFLR1, ILK, ILKAP, IMP3, INAFM1, INO80C, INO80E, INTS12, INTS15, INTS4, IPO11, IPO4, IRAK4, IRF3, ISG15, ISOC2, ISY1, ISYNA1, ITGAE, ITGB1BP2, ITGB3BP, ITPA, ITPKA, IZUMO4, JAGN1, JMJD4, JMJD8, JOSD2, JPT1, JTB, JUND, KARS1, KAT2A, KAT5, KCNF1, KCNJ14, KCNK7, KCNMA1, KCTD14, KDELR2, KIF22, KLF16, KLF2, KLHDC4, KPTN, KRR1, KRT10, KRT17, KRT81, KRTCAP3, LAG3, LAGE3, LAMTOR1, LAMTOR2, LAMTOR4, LAMTOR5, LARS1, LAYN, LBP, LCAT, LCMT1, LDHB, LENG1, LGALS9, LGALSL, LIAT1, LIMD2, LIMS2, LIN37, LIN7B, LINS1, LKAAEAR1, LLPH, LMAN2, LMNA, LMNTD2, LOC102724737, LOC730098, LRPAP1, LRRC23, LRRC24, LRRC27, LRRC37A, LRRC45, LRRC46, LRRC73, LSM10, LSM2, LSM3, LSM4, LSM5, LSM7, LTA4H, LTB4R, LTBP3, LTC4S, LUC7L, LY6E, LY6K, LYAR, LYG1, LYPD1, LYPLA2, LYRM4, LYSET, LZIC, MAD1L1, MAD2L2, MAGIX, MAGOHB, MALSU1, MAMDC4, MANF, MAP1LC3A, MAP2K2, MAP9, MAPK8, MAPK8IP1, MASP2, MAT2A, MBD3, MBLAC1, MCAT, MCPH1, MCRIP1, MCRIP2, MDH1B, MDK, MEA1, MED16, MED21, MED27, MED6, MEIS3, MESP1, METRN, METTL1, METTL26, MFF, MFSD12, MGMT, MICOS13, MIEN1, MIF, MIIP, MINDY4, MIOS, MIX23, MKLN1, MMAA, MMAB, MMP24OS, MMP9, MOB2, MOB4, MOCS2, MOSPD3, MPDU1, MPG, MPND, MPST, MPV17L2, MRE11, MRM1, MROH6, MROH8, MRPL11, MRPL12, MRPL13, MRPL14, MRPL17, MRPL20, MRPL21, MRPL22, MRPL23, MRPL24, MRPL27, MRPL28, MRPL33, MRPL35, MRPL37, MRPL4, MRPL40, MRPL41, MRPL47, MRPL48, MRPL51, MRPL52, MRPL54, MRPL55, MRPL57, MRPS11, MRPS12, MRPS15, MRPS17, MRPS18A, MRPS18C, MRPS2, MRPS21, MRPS25, MRPS26, MRPS33, MRPS34, MRPS5, MRPS6, MRPS7, MRPS9, MRRF, MRTO4, MSLN, MSRA, MSRB2, MT1X, MT2A, MT3, MTERF1, MTFR1L, MTIF3, MUC1, MUC19, MUC2, MUC5B, MYCBP, MYDGF, MYG1, MYL12B, MYL5, MYL6, MYL6B, MYL9, MYLK2, MYO7B, MZT2A, MZT2B, NAA10, NAA38, NAALADL2, NABP2, NACA2, NAGK, NAGPA, NANS, NAP1L1, NAP1L4, NAPRT, NASP, NAT14, NAXE, NBAS, NBDY, NCAPG, NCAPH2, NCBP2AS2, NCLN, NDUFA1, NDUFA11, NDUFA12, NDUFA2, NDUFA3, NDUFA5, NDUFA6, NDUFA8, NDUFA9, NDUFAB1, NDUFAF1, NDUFAF2, NDUFAF4, NDUFAF8, NDUFB1, NDUFB10, NDUFB11, NDUFB2, NDUFB3, NDUFB7, NDUFB8, NDUFB9, NDUFC1, NDUFC2, NDUFS3, NDUFS4, NDUFS5, NDUFS6, NDUFS7, NDUFS8, NDUFV1, NDUFV3, NEDD8, NEFH, NEK11, NELFE, NENF, NFKBIB, NFKBIL1, NFU1, NGDN, NGLY1, NHERF2, NHP2, NICOL1, NIFK, NIT2, NKAIN1, NKX2-5, NMB, NME1, NME2, NME3, NME4, NMRAL1, NMU, NNMT, NOC2L, NOC3L, NOC4L, NOL10, NOL11, NOL3, NOP10, NOP16, NOP53, NOP56, NOP58, NOPCHAP1, NOSIP, NPHP1, NPIPA1, NPIPA5, NPIPB13, NPIPB15, NPIPB5, NPM3, NPW, NR2C2AP, NR2F6, NR5A1, NRBP1, NRDC, NRGN, NRM, NRTN, NSFL1C, NSMCE1, NSMCE2, NSUN5, NT5C, NT5C3B, NTAN1, NTHL1, NTMT1, NUBP2, NUDC, NUDT1, NUDT14, NUDT16L1, NUDT2, NUDT22, NUDT8, NUP37, NUP43, NUTF2, NXT1, OAS2, OAZ3, ODC1, ORAI3, ORC3, ORC5, ORMDL2, OSCP1, OSER1, OSGIN2, OST4, OTUB1, P2RX5, P2RY11, PA2G4, PABPN1, PAF1, PAFAH1B3, PAGE1, PAGE4, PAGE5, PALM, PALM3, PARD6A, PARK7, PARL, PARVA, PAXX, PBDC1, PCBP2, PCGF1, PCGF5, PCSK1N, PCYT2, PDCD2L, PDCL3, PDK3, PDLIM4, PDLIM7, PDRG1, PDZD2, PEDS1, PEF1, PELP1, PEMT, PES1, PET100, PEX11G, PEX16, PEX19, PFDN1, PFDN2, PFDN4, PFDN5, PFN1, PGLS, PGP, PHB1, PHF10, PHF14, PHKG2, PHPT1, PI3, PIAS1, PICK1, PIDD1, PIERCE1, PIGBOS1, PIGQ, PIGU, PIH1D1, PIN1, PIN4, PINX1, PKN1, PLAAT4, PLAC8L1, PLAC9, PLEKHJ1, PLEKHO1, PMF1, PMM1, PMVK, PNMA6A, PNPLA6, PNPT1, POLA2, POLB, POLD2, POLE2, POLE4, POLR1C, POLR1D, POLR1H, POLR2E, POLR2H, POLR2I, POLR2J, POLR2L, POLR3K, POMP, POMZP3, POP4, POP5, POP7, PPAN, PPCDC, PPDPF, PPIA, PPIAL4E, PPIB, PPIE, PPIH, PPP1CA, PPP1R14B, PPP1R15A, PPP1R35, PPP1R7, PPP2R1A, PPP2R2A, PPP2R3B, PPP3CC, PPP3R1, PPP4C, PQBP1, PRADC1, PRAF2, PRDX1, PRDX2, PRDX4, PRDX5, PRDX6, PRELID1, PRELID2, PRIM2, PRKAR1B, PRMT7, PROC, PRPF31, PRR13, PRR19, PRR22, PRR36, PRR5, PRR7, PRSS21, PSENEN, PSMA1, PSMA3, PSMA4, PSMA5, PSMA7, PSMB1, PSMB2, PSMB3, PSMB4, PSMB6, PSMB7, PSMC1, PSMC2, PSMC3, PSMC5, PSMD1, PSMD13, PSMD4, PSME2, PSME4, PSMG2, PSMG3, PSMG4, PSPN, PTCD1, PTDSS2, PTGES2, PTGR2, PTMS, PTOV1, PTP4A2, PTPMT1, PTRH1, PTRH2, PTRHD1, PTTG1, PUS3, PUSL1, PXMP2, PYCR3, QRICH2, QTRT1, R3HCC1, R3HCC1L, RAB11B, RAB31, RAB32, RAB34, RAB4B, RAB5C, RABAC1, RABEP2, RABGGTB, RABIF, RABL6, RAC1, RAC3, RACK1, RAD23A, RAE1, RALA, RANBP1, RANBP17, RANGRF, RAP1GDS1, RARS1, RARS2, RASSF7, RBIS, RBL1, RBM34, RBM42, RBM6, RBP1, RBX1, RCE1, RECQL4, REEP1, REEP2, REEP6, REX1BD, REXO5, RFNG, RFXANK, RGS10, RGS20, RHBDD2, RHBDL1, RHOC, RHOG, RHOV, RHPN1, RIN1, RIOK2, RIPPLY2, RMND1, RNASEH2B, RNASEH2C, RNASET2, RNF126, RNF166, RNF167, RNF169, RNF181, RNF208, RNF217, RNF25, RNF8, RNH1, ROGDI, ROMO1, RP9, RPA3, RPAP2, RPF2, RPL11, RPL12, RPL13, RPL13A, RPL14, RPL18, RPL18A, RPL19, RPL21, RPL22, RPL22L1, RPL23, RPL23A, RPL24, RPL26, RPL26L1, RPL27, RPL27A, RPL28, RPL29, RPL30, RPL31, RPL32, RPL34, RPL35, RPL35A, RPL36, RPL36AL, RPL37, RPL37A, RPL38, RPL39, RPL39L, RPL41, RPL6, RPL7, RPL7A, RPL8, RPL9, RPLP0, RPLP1, RPLP2, RPP14, RPP21, RPP25L, RPP30, RPS10, RPS11, RPS12, RPS13, RPS14, RPS15, RPS15A, RPS16, RPS17, RPS18, RPS19, RPS19BP1, RPS2, RPS20, RPS21, RPS23, RPS24, RPS25, RPS26, RPS27, RPS27A, RPS27L, RPS28, RPS29, RPS3, RPS3A, RPS4X, RPS5, RPS6, RPS6KB2, RPS8, RPS9, RPSA, RPUSD1, RRAD, RRP1, RRP36, RRP7A, RRP9, RSL1D1, RTL8C, RTN4IP1, RTRAF, RWDD1, RWDD2B, S100A10, S100A13, S100A16, S100A2, S100A4, SAC3D1, SAMD1, SAMD10, SAMM50, SANBR, SAPCD1, SARNP, SART1, SAT2, SCAMP3, SCAND1, SCFD1, SCFD2, SCLY, SCUBE2, SCX, SDCCAG8, SDF2L1, SDHAF1, SDHAF2, SDSL, SEC14L2, SEC22A, SEC61B, SEC61G, SECTM1, SELENOH, SELENOM, SELENOO, SELENOW, SEM1, SENP3, SEPTIN1, SEPTIN12, SERF1A, SERF2, SERGEF, SERINC2, SERP1, SERP2, SERPINB6, SERTAD1, SESN1, SETMAR, SF3A2, SF3A3, SF3B5, SFN, SFXN4, SGF29, SH2B2, SH3BGRL3, SHB, SHBG, SHPK, SIGIRR, SIRAL1, SIRT6, SIVA1, SKP1, SLC12A5, SLC19A1, SLC23A3, SLC25A1, SLC25A10, SLC25A26, SLC25A28, SLC25A39, SLC26A6, SLC2A8, SLC35A1, SLC35A5, SLC35B1, SLC35D2, SLC38A6, SLC39A3, SLC52A2, SLC61A1, SLC75A1, SLF1, SLIRP, SLX9, SMARCD3, SMDT1, SMG9, SMIM13, SMIM26, SMIM29, SMIM7, SMPD1, SMPD2, SNAPC1, SNCB, SNF8, SNRNP25, SNRNP35, SNRNP70, SNRPA, SNRPA1, SNRPB, SNRPC, SNRPD1, SNRPD2, SNRPD3, SNRPE, SNRPG, SNTA1, SNU13, SNX11, SOHLH2, SORBS3, SOS1, SOX18, SP110, SPA17, SPACA6, SPATA2L, SPEF1, SPMAP1, SPSB2, SPSB3, SQOR, SRA1, SRD5A3, SREK1IP1, SRI, SRM, SRPRB, SSBP1, SSBP4, SSNA1, SSR2, SSR3, SSR4, SSU72, ST7, STAC3, STARD10, STIMATE, STMN1, STMP1, STN1, STOML2, STT3A, STUB1, STX4, STX8, STXBP2, STYXL1, SUB1, SUCLG1, SUGP1, SUGT1, SUPT3H, SUPT5H, SUPV3L1, SURF1, SURF2, SVBP, SVOPL, SWI5, SWSAP1, SWT1, SYNGR2, SYS1, TACC3, TACO1, TACR2, TAF10, TAF9B, TALDO1, TAP2, TARBP2, TARDBP, TATDN1, TATDN2, TAX1BP3, TBC1D15, TBC1D3L, TBCB, TBK1, TBL3, TBX1, TCAP, TCEA2, TCF15, TCTN3, TDRD3, TECR, TEDC1, TEDC2, TESC, TESK1, TEX10, TEX264, TFPT, TGFB1I1, THADA, THOC1, THOC6, THOC7, THOP1, THYN1, TIGD5, TIMCC, TIMM10, TIMM10B, TIMM13, TIMM17B, TIMM22, TIMM50, TIMM8A, TIMM8B, TIMM9, TIMP1, TINAG, TIPIN, TK1, TLE5, TMA7, TMED3, TMEM106C, TMEM120A, TMEM121, TMEM126A, TMEM134, TMEM138, TMEM141, TMEM147, TMEM156, TMEM160, TMEM191B, TMEM191C, TMEM205, TMEM208, TMEM216, TMEM219, TMEM222, TMEM234, TMEM238, TMEM240, TMEM256, TMEM258, TMEM271, TMEM39B, TMEM53, TMEM54, TMEM62, TMEM81, TMEM86B, TMEM89, TMEM91, TMPRSS5, TMPRSS9, TMSB10, TMSB4X, TMUB1, TNFRSF25, TNFRSF4, TNNC1, TNNC2, TNNI3, TOM1, TOMM22, TOMM40, TOMM5, TOMM7, TONSL, TOP1MT, TOP2B, TOR2A, TP53AIP1, TP53I13, TPGS1, TPM2, TPRN, TRAIP, TRAPPC1, TRAPPC13, TRAPPC2L, TRAPPC3, TRAPPC5, TREX2, TRIM28, TRIP6, TRIR, TRMT1, TRMT112, TRMT5, TRMT61A, TRMU, TROAP, TRPT1, TSEN54, TSFM, TSLIG1, TSPAN12, TSPAN33, TSPAN6, TSPO, TSR1, TSR2, TSR3, TSSC4, TST, TTC1, TTC12, TTC39C, TTK, TUBA1C, TUG1, TUSC2, TUT1, TVP23C, TWF2, TXN, TXN2, TXNDC17, TXNL4A, TXNRD2, U2AF1L4, UBA52, UBAC2, UBALD1, UBC, UBE2C, UBE2D4, UBE2F, UBE2J2, UBE2L3, UBE2M, UBE2S, UBE2T, UBL5, UBL7, UBXN1, UBXN11, UBXN6, UCHL3, UCN, UCP3, UFC1, UFD1, UFSP2, UGGT2, ULK4, UPP1, UQCC2, UQCC3, UQCC5, UQCR10, UQCR11, UQCRB, UQCRH, UQCRHL, UQCRQ, URM1, UROS, USP12, USP37, USP47, UTP6, UXT, VAMP3, VAMP4, VAMP8, VAV3, VAX2, VCF2, VCX, VCX3A, VCX3B, VDAC2, VDAC3, VEGFB, VGF, VIRMA, VKORC1, VMA12, VPS28, VPS45, VPS4A, VPS50, VPS8, VRK1, VTI1B, WASHC1, WDHD1, WDR13, WDR18, WDR19, WDR46, WDR70, WDR74, WDR75, WDR83, WDR83OS, WDR89, WFDC3, WFIKKN1, WRAP53, XAB2, XAGE3, XPO4, XRCC4, XRCC5, XRCC6, XTBD1, YBEY, YDJC, YIF1A, YIF1B, YIPF1, YJEFN3, YJU2, YWHAE, ZBED5, ZBTB48, ZCCHC10, ZCWPW1, ZDHHC12, ZDHHC16, ZFAND2A, ZFAND2B, ZFPL1, ZFPM1, ZGLP1, ZMAT2, ZMAT5, ZNF155, ZNF19, ZNF205, ZNF227, ZNF24, ZNF248, ZNF254, ZNF260, ZNF266, ZNF283, ZNF296, ZNF3, ZNF32, ZNF329, ZNF354B, ZNF358, ZNF408, ZNF414, ZNF416, ZNF420, ZNF428, ZNF432, ZNF433, ZNF44, ZNF443, ZNF444, ZNF451, ZNF468, ZNF470, ZNF480, ZNF483, ZNF511, ZNF530, ZNF544, ZNF559, ZNF562, ZNF576, ZNF579, ZNF580, ZNF581, ZNF586, ZNF587B, ZNF593, ZNF600, ZNF622, ZNF628, ZNF638, ZNF653, ZNF668, ZNF682, ZNF684, ZNF688, ZNF692, ZNF761, ZNF771, ZNF773, ZNF775, ZNF784, ZNF787, ZNF799, ZNF81, ZNF836, ZNF837, ZNF846, ZNF880, ZNHIT1, ZNHIT2, ZNRD2, ZPR1, ZRSR2, ZSCAN1, ZSWIM7, ZYX
Column: jcav12p5181s1.xlsx-工作表4-AccID
Caption: Supplementary data  Click here for additional data file

Genes (1951): AAGAB, AAMDC, AASDH, AATF, ABHD14A, ACAP1, ACAP3, ACAT2, ACD, ACOT8, ACTA1, ACTG2, ADAP1, ADI1, ADISSP, ADK, ADM5, ADRM1, AFG1L, AGER, AGPAT2, AIG1, AIMP1, AIP, AJM1, AK1, AK2, AK5, AKAP8L, AKT1S1, ALCAM, ALDH16A1, ALDOA, ALG1, ALG3, ALG8, ALKBH2, ALKBH3, ALKBH7, ALYREF, AMDHD2, AMH, AMN, ANAPC11, ANAPC15, ANAPC4, ANG, ANKRD12, ANKRD16, ANKRD39, ANKS3, ANO10, ANP32B, ANTKMT, ANXA2, AP2S1, AP5S1, AP5Z1, APOA1, APOC1, APOE, APRT, ARFGAP2, ARFRP1, ARHGDIA, ARHGDIG, ARL16, ARL2, ARL3, ARL4A, ARL6IP1, ARL6IP4, ARMC5, ARMS2, ARPC1A, ARPC3, ARPC4, ASNSD1, ASPHD1, ASPSCR1, ATAD3A, ATAD3B, ATG101, ATG4B, ATIC, ATOX1, ATP5F1C, ATP5F1D, ATP5F1E, ATP5IF1, ATP5MC1, ATP5MC2, ATP5ME, ATP5MF, ATP5MG, ATP5MJ, ATP5MK, ATP5PD, ATP5PF, ATP5PO, ATP6V0A1, ATP6V0B, ATP6V0D1, ATP6V0E1, ATP6V0E2, ATP6V1B1, ATP6V1B2, ATP6V1E1, ATP6V1F, ATXN10, ATXN7L2, AUP1, AURKAIP1, AURKB, AURKC, AVEN, B3GALT6, B3GAT3, B4GALT2, B4GALT7, B9D2, BABAM1, BABAM2, BAD, BAG1, BANF1, BAX, BBLN, BBS7, BCAP29, BCAP31, BCAS4, BCAT2, BCCIP, BCL2L12, BCL7C, BFSP1, BHLHA9, BIN1, BIRC5, BLM, BLOC1S1, BLVRA, BMS1, BNIP1, BOK, BOLA2B, BOP1, BORCS7, BORCS8, BPNT1, BRCA2, BRI3, BRICD5, BRK1, BRMS1, BSG, BTF3, BTF3L4, BUD23, BUD31, C12orf57, C14orf119, C15orf40, C15orf61, C18orf21, C19orf25, C19orf53, C19orf81, C1orf122, C1orf159, C1orf35, C1orf53, C20orf96, C2orf76, C4orf33, C5orf63, C6orf52, C8orf33, C8orf58, C8orf76, C8orf82, CA11, CABYR, CACFD1, CAMK1, CAMK2N2, CAMTA1, CAPNS1, CARMIL2, CCDC106, CCDC107, CCDC12, CCDC124, CCDC134, CCDC137, CCDC150, CCDC159, CCDC167, CCDC22, CCDC24, CCDC28B, CCDC43, CCDC61, CCDC78, CCDC85B, CCDC86, CCER2, CCL2, CCL27, CCL3L3, CCNB1IP1, CCND1, CCNQ, CCNY, CCS, CCT2, CCT3, CCT4, CCT7, CCT8, CD101, CD151, CD320, CD59, CD63, CD81, CD99, CDC123, CDC16, CDC25C, CDC26, CDC34, CDC37, CDH18, CDK10, CDK11A, CDK2AP2, CDK5, CEACAM19, CEBPZ, CEBPZOS, CENPB, CENPM, CENPN, CENPS-CORT, CENPT, CENPV, CENPW, CEP15, CEP295, CERS4, CERS5, CETN2, CFAP119, CFAP410, CFAP47, CFAP68, CFDP1, CFL1, CFP, CGRRF1, CHCHD1, CHCHD5, CHCHD6, CHCHD7, CHEK1, CHEK2, CHLSN, CHMP2A, CHMP6, CIAO2B, CIAO3, CIB1, CIB2, CIMAP3, CINP, CISD1, CISD3, CITED1, CITED4, CKB, CKLF, CKS1B, CLBA1, CLDN3, CLDND2, CLEC11A, CLIC1, CLMB, CLN5, CLPP, CLTA, CLTB, CMTM7, CMYA5, CNFN, CNIH2, CNIH4, CNOT10, CNPY2, CNPY3, COA3, COA8, COG3, COL16A1, COL7A1, COMMD1, COMMD3, COMMD4, COMMD6, COMMD7, COMTD1, COP1, COPB1, COPE, COPG2, COPRS, COPS3, COPS4, COPS6, COPS9, COPZ1, COQ3, CORO7, COTL1, COX14, COX16, COX17, COX4I1, COX5A, COX5B, COX6A1, COX6B1, COX6C, COX7A2, COX7B, COX7B2, COX7C, COX8A, COXFA4, CPNE7, CPSF3, CPTP, CPVL, CRACR2B, CREB3, CRELD2, CRIP2, CRIPT, CRYBB2, CRYGS, CSAG1, CSE1L, CSNK2B, CST3, CSTB, CTAG2, CTDNEP1, CTNNBL1, CTSD, CTU1, CTU2, CTXN1, CUTA, CWC15, CWF19L1, CXXC1, CYB561D2, CYC1, CZIB, DAD1, DAPK3, DBI, DCAF13, DCAF8, DCLRE1A, DCTN3, DCTPP1, DCXR, DDRGK1, DDT, DDX1, DDX19B, DDX39A, DDX49, DDX50, DDX52, DDX56, DEAF1, DECR2, DEF8, DENND4A, DERL2, DEXI, DGCR6L, DGUOK, DHRS4, DHRS4L2, DHRS7, DISP1, DLL3, DMAP1, DMKN, DMPK, DNAAF2, DNAJB2, DNAJC15, DNAJC17, DNAJC2, DNAJC30, DNAJC7, DNAJC8, DNAL1, DNASE1L2, DNPH1, DNTTIP2, DPCD, DPF1, DPH5, DPH7, DPM2, DPM3, DPP7, DRAP1, DRC9, DRG1, DSTN, DTNB, DTNBP1, DTYMK, DUS1L, DUS2, DUSP15, DUSP2, DYNC1LI1, DYNC2I2, DYNLRB1, DYNLT1, DYNLT2B, DYRK4, EBNA1BP2, EBP, ECH1, ECHDC1, ECHS1, ECI1, ECSIT, EDF1, EEF1AKMT1, EEF1D, EEF1E1, EFNA4, EFNA5, EGFL7, EGLN2, EIF1, EIF2A, EIF2B3, EIF3B, EIF3CL, EIF3E, EIF3F, EIF3G, EIF3I, EIF3K, EIF3M, EIF4E2, EIF4EBP1, EIF5A, EIF5AL1, EIF5B, EIF6, ELAC1, ELMO3, ELMOD2, ELOB, ELOC, ELOF1, EMC10, EMC3, EMC6, EMC9, EMP3, ENDOG, ENDOV, ENHO, ENKD1, ENO1, ENO3, ENY2, EPHX1, EPHX3, EPN1, ERAL1, ERC2, ERCC1, ERCC6L, ERCC6L2, ERGIC2, ERGIC3, ERI3, ERMARD, ERP44, ESD, ETFB, ETHE1, ETV2, EVA1B, EXOSC1, EXOSC4, EXOSC5, EXOSC7, EXOSC8, EXOSC9, F8A1, FAAP20, FABP5, FAF1, FAM120C, FAM169A, FAM174B, FAM174C, FAM193B, FAM204A, FAM209B, FAM229B, FAM234A, FAM3A, FAM50A, FAM78B, FAM89B, FANCD2, FANCI, FAR1, FARSB, FASTK, FASTKD2, FAU, FBF1, FBL, FBLL1, FBXL15, FBXO25, FBXO44, FBXW4, FBXW9, FCER1G, FCF1, FCGRT, FDXR, FERMT3, FERRY3, FGF8, FH, FIBP, FIP1L1, FIS1, FITM1, FIZ1, FKBP1A, FKBP1C, FKBP2, FKBP4, FKBPL, FLYWCH2, FN3K, FNDC10, FNDC4, FNTA, FNTB, FOLR1, FOS, FOSL1, FOXL2, FPGS, FTH1, FTL, FUNDC2, FXN, GADD45GIP1, GAGE2A, GAL, GALR2, GALR3, GALT, GAMT, GAPDH, GARIN5A, GATD3, GCAT, GCHFR, GDE1, GDF1, GDPD3, GDPGP1, GEMIN6, GEMIN7, GEMIN8, GFER, GFUS, GINS2, GIPC1, GLA, GLCE, GLO1, GLTPD2, GLYCTK, GMDS, GMPPA, GMPS, GNB2, GNG3, GNG5, GNL2, GNL3, GOLGB1, GPAA1, GPATCH3, GPATCH4, GPBAR1, GPC3, GPHRA, GPN1, GPR137, GPR3, GPS1, GPT, GPX1, GPX4, GRB7, GRINA, GRN, GSTO1, GSTO2, GSTP1, GSTZ1, GTF2E2, GTF2H5, GTF2IRD2, GTF2IRD2B, GTF3A, GTF3C6, GTPBP6, GTSF1, GUK1, H1-2, H1-3, H1-4, H2AC20, H2AC21, H2AC4, H2BC18, H2BC9, H3C1, H3C13, H3C7, H4C11, H4C5, HACL1, HAGHL, HAMP, HAUS1, HAUS7, HCFC1R1, HCST, HDAC10, HDAC3, HDDC2, HDGFL2, HEMK2, HENMT1, HERC6, HES4, HEXD, HGH1, HIGD1A, HIGD2A, HIKESHI, HINT1, HINT2, HIRIP3, HK3, HM13, HMCES, HMGB3, HMGN2, HMGN5, HMOX2, HMX1, HOMER3, HOXC9, HRAS, HSCB, HSD17B1, HSD17B10, HSD17B3, HSDL1, HSPA14, HSPA4, HSPA6, HSPA8, HSPB1, HSPBP1, HSPE1, HUS1B, HYKK, ID1, IDH3B, IDH3G, IER2, IER5L, IFI27L2, IFI35, IFI6, IFT22, IFT25, IFT38, IFT43, IFT88, IFTAP, IGBP1, IGFBP4, IGFBP6, IGFLR1, ILK, ILKAP, IMP3, INAFM1, INO80C, INO80E, INTS12, INTS15, INTS4, IPO11, IPO4, IRAK4, IRF3, ISG15, ISOC2, ISY1, ISYNA1, ITGAE, ITGB1BP2, ITGB3BP, ITPA, ITPKA, IZUMO4, JAGN1, JMJD4, JMJD8, JOSD2, JPT1, JTB, JUND, KARS1, KAT2A, KAT5, KCNF1, KCNJ14, KCNK7, KCNMA1, KCTD14, KDELR2, KIF22, KLF16, KLF2, KLHDC4, KPTN, KRR1, KRT10, KRT17, KRT81, KRTCAP3, LAG3, LAGE3, LAMTOR1, LAMTOR2, LAMTOR4, LAMTOR5, LARS1, LAYN, LBP, LCAT, LCMT1, LDHB, LENG1, LGALS9, LGALSL, LIAT1, LIMD2, LIMS2, LIN37, LIN7B, LINS1, LKAAEAR1, LLPH, LMAN2, LMNA, LMNTD2, LRPAP1, LRRC23, LRRC24, LRRC27, LRRC37A, LRRC45, LRRC46, LRRC73, LSM10, LSM2, LSM3, LSM4, LSM5, LSM7, LTA4H, LTB4R, LTBP3, LTC4S, LUC7L, LY6E, LY6K, LYAR, LYG1, LYPD1, LYPLA2, LYRM4, LYSET, LZIC, MAD1L1, MAD2L2, MAGIX, MAGOHB, MALSU1, MAMDC4, MANF, MAP1LC3A, MAP2K2, MAP9, MAPK8, MAPK8IP1, MASP2, MAT2A, MBD3, MBLAC1, MCAT, MCPH1, MCRIP1, MCRIP2, MDH1B, MDK, MEA1, MED16, MED21, MED27, MED6, MEIS3, MESP1, METRN, METTL1, METTL26, MFF, MFSD12, MGMT, MICOS13, MIEN1, MIF, MIIP, MINDY4, MIOS, MIX23, MKLN1, MMAA, MMAB, MMP9, MOB2, MOB4, MOCS2, MOSPD3, MPDU1, MPG, MPND, MPST, MPV17L2, MRE11, MRM1, MROH6, MROH8, MRPL11, MRPL12, MRPL13, MRPL14, MRPL17, MRPL20, MRPL21, MRPL22, MRPL23, MRPL24, MRPL27, MRPL28, MRPL33, MRPL35, MRPL37, MRPL4, MRPL40, MRPL41, MRPL47, MRPL48, MRPL51, MRPL52, MRPL54, MRPL55, MRPL57, MRPS11, MRPS12, MRPS15, MRPS17, MRPS18A, MRPS18C, MRPS2, MRPS21, MRPS25, MRPS26, MRPS33, MRPS34, MRPS5, MRPS6, MRPS7, MRPS9, MRRF, MRTO4, MSLN, MSRA, MSRB2, MT-ATP6, MT-CO1, MT-CO2, MT-CO3, MT-CYB, MT-ND1, MT-ND2, MT-ND3, MT-ND6, MT1X, MT2A, MT3, MTERF1, MTFR1L, MTIF3, MUC1, MUC19, MUC2, MUC5B, MYCBP, MYDGF, MYG1, MYL12B, MYL5, MYL6, MYL6B, MYL9, MYLK2, MYO7B, MZT2A, MZT2B, NAA10, NAA38, NAALADL2, NABP2, NACA2, NAGK, NAGPA, NANS, NAP1L1, NAP1L4, NAPRT, NASP, NAT14, NAXE, NBAS, NBL1, NCAPG, NCAPH2, NCLN, NDUFA1, NDUFA11, NDUFA12, NDUFA2, NDUFA3, NDUFA5, NDUFA6, NDUFA8, NDUFA9, NDUFAB1, NDUFAF1, NDUFAF2, NDUFAF4, NDUFAF8, NDUFB1, NDUFB10, NDUFB11, NDUFB2, NDUFB3, NDUFB7, NDUFB8, NDUFB9, NDUFC1, NDUFC2, NDUFS3, NDUFS4, NDUFS5, NDUFS6, NDUFS7, NDUFS8, NDUFV1, NDUFV3, NEDD8, NEFH, NEK11, NELFE, NENF, NFKBIB, NFKBIL1, NFU1, NGDN, NGLY1, NHERF2, NHP2, NICOL1, NIFK, NIT2, NKAIN1, NKX2-5, NMB, NME1, NME2, NME3, NME4, NMRAL1, NMU, NNMT, NOC2L, NOC3L, NOC4L, NOL10, NOL11, NOL3, NOP10, NOP16, NOP53, NOP56, NOP58, NOPCHAP1, NOSIP, NPEPL1, NPHP1, NPIPA1, NPIPA5, NPIPB15, NPIPB5, NPM3, NPW, NR2C2AP, NR2F6, NR5A1, NRBP1, NRDC, NRGN, NRM, NRTN, NSFL1C, NSMCE1, NSMCE2, NSUN5, NT5C, NT5C3B, NTAN1, NTHL1, NTMT1, NUBP2, NUDC, NUDT1, NUDT14, NUDT16L1, NUDT2, NUDT22, NUDT8, NUP37, NUP43, NUTF2, NXT1, OAS2, OAZ3, ODC1, ORAI1, ORAI3, ORC3, ORC5, ORMDL2, OSCP1, OSER1, OSGIN2, OST4, OTUB1, P2RX5, P2RY11, PA2G4, PABPN1, PAF1, PAFAH1B3, PAGE1, PAGE4, PAGE5, PALM, PALM3, PANO1, PARD6A, PARK7, PARL, PARVA, PAXX, PBDC1, PCBP2, PCGF1, PCGF5, PCSK1N, PCYT2, PDCD2L, PDCL3, PDK3, PDLIM4, PDLIM7, PDRG1, PDZD2, PEDS1, PEF1, PELP1, PEMT, PES1, PET100, PEX11G, PEX16, PEX19, PFDN1, PFDN2, PFDN4, PFDN5, PFN1, PGLS, PGP, PHB1, PHF10, PHF14, PHKG2, PHPT1, PI3, PIAS1, PICK1, PIDD1, PIERCE1, PIGBOS1, PIGQ, PIGU, PIH1D1, PIN1, PIN4, PINX1, PKN1, PLAAT4, PLAC8L1, PLAC9, PLEKHJ1, PLEKHO1, PMF1, PMM1, PMVK, PNMA6A, PNPLA6, PNPT1, POLA2, POLB, POLD2, POLE2, POLE4, POLR1C, POLR1D, POLR1H, POLR2E, POLR2H, POLR2I, POLR2J, POLR2J3, POLR2L, POLR3K, POMP, POMZP3, POP4, POP5, POP7, PPAN, PPCDC, PPDPF, PPIA, PPIAL4D, PPIAL4E, PPIB, PPIE, PPIH, PPP1CA, PPP1R14B, PPP1R15A, PPP1R35, PPP1R7, PPP2R1A, PPP2R2A, PPP2R3B, PPP3CC, PPP3R1, PPP4C, PQBP1, PRADC1, PRAF2, PRDX1, PRDX2, PRDX4, PRDX5, PRDX6, PRELID1, PRELID2, PRIM2, PRKAR1B, PRMT7, PROC, PRPF31, PRR13, PRR19, PRR22, PRR36, PRR5, PRR7, PRSS21, PSENEN, PSMA1, PSMA3, PSMA4, PSMA5, PSMA7, PSMB1, PSMB2, PSMB3, PSMB4, PSMB6, PSMB7, PSMC1, PSMC2, PSMC3, PSMC5, PSMD1, PSMD13, PSMD4, PSME2, PSME4, PSMG2, PSMG3, PSMG4, PSPN, PTCD1, PTDSS2, PTGES2, PTGR2, PTMS, PTOV1, PTP4A2, PTPMT1, PTRH1, PTRH2, PTRHD1, PTTG1, PUS3, PUSL1, PXMP2, PYCR3, QRICH2, QTRT1, R3HCC1, R3HCC1L, RAB11B, RAB31, RAB32, RAB34, RAB4B, RAB5C, RABAC1, RABEP2, RABGGTB, RABIF, RABL6, RAC1, RAC3, RACK1, RAD23A, RAE1, RALA, RANBP1, RANBP17, RANGRF, RAP1GDS1, RARS1, RARS2, RASSF7, RBIS, RBL1, RBM34, RBM42, RBM6, RBP1, RBX1, RCE1, RECQL4, REEP1, REEP2, REEP6, REX1BD, RFNG, RFXANK, RGS10, RGS20, RHBDD2, RHBDL1, RHOC, RHOG, RHOV, RHPN1, RIN1, RIOK2, RIPPLY2, RMND1, RNASEH2B, RNASEH2C, RNASET2, RNF126, RNF166, RNF167, RNF169, RNF181, RNF208, RNF217, RNF25, RNF8, RNH1, ROGDI, ROMO1, RP9, RPA3, RPAP2, RPF2, RPL11, RPL12, RPL13, RPL13A, RPL14, RPL18, RPL18A, RPL19, RPL21, RPL22, RPL22L1, RPL23, RPL23A, RPL24, RPL26, RPL26L1, RPL27, RPL27A, RPL28, RPL29, RPL30, RPL31, RPL32, RPL34, RPL35, RPL35A, RPL36, RPL36AL, RPL37, RPL37A, RPL38, RPL39, RPL39L, RPL41, RPL6, RPL7, RPL7A, RPL8, RPL9, RPLP0, RPLP1, RPLP2, RPP14, RPP21, RPP25L, RPP30, RPS10, RPS11, RPS12, RPS13, RPS14, RPS15, RPS15A, RPS16, RPS17, RPS18, RPS19, RPS19BP1, RPS2, RPS20, RPS21, RPS23, RPS24, RPS25, RPS26, RPS27, RPS27A, RPS27L, RPS28, RPS29, RPS3, RPS3A, RPS4X, RPS5, RPS6, RPS6KB2, RPS8, RPS9, RPSA, RPUSD1, RRAD, RRP1, RRP36, RRP7A, RRP9, RSL1D1, RTL8C, RTN4IP1, RTRAF, RWDD1, RWDD2B, S100A10, S100A13, S100A16, S100A2, S100A4, SAC3D1, SAMD10, SAMM50, SANBR, SAPCD1, SARNP, SART1, SAT2, SCAMP3, SCAND1, SCFD1, SCFD2, SCLY, SCNM1, SCUBE2, SCX, SDCCAG8, SDF2L1, SDHAF1, SDHAF2, SDSL, SEC14L2, SEC22A, SEC61B, SEC61G, SECTM1, SELENOH, SELENOM, SELENOO, SELENOW, SEM1, SENP3, SEPTIN1, SEPTIN12, SERF1A, SERF2, SERGEF, SERINC2, SERP1, SERP2, SERPINB6, SERTAD1, SESN1, SETMAR, SF3A2, SF3A3, SF3B5, SFN, SFXN4, SGF29, SH2B2, SH3BGRL3, SHB, SHBG, SHPK, SIGIRR, SIRAL1, SIRT6, SIVA1, SKP1, SLC12A5, SLC19A1, SLC23A3, SLC25A1, SLC25A10, SLC25A26, SLC25A28, SLC25A39, SLC26A6, SLC2A8, SLC35A1, SLC35A5, SLC35B1, SLC35D2, SLC38A6, SLC39A3, SLC52A2, SLC61A1, SLC75A1, SLF1, SLIRP, SLX9, SMARCD3, SMDT1, SMG9, SMIM13, SMIM26, SMIM29, SMIM7, SMPD1, SMPD2, SNAPC1, SNCB, SNF8, SNRNP25, SNRNP35, SNRNP70, SNRPA, SNRPA1, SNRPB, SNRPC, SNRPD1, SNRPD2, SNRPD3, SNRPE, SNRPG, SNTA1, SNU13, SNX11, SOHLH2, SORBS3, SOS1, SOX18, SP110, SPA17, SPACA6, SPATA2L, SPEF1, SPMAP1, SPSB2, SPSB3, SQOR, SRA1, SRD5A3, SREK1IP1, SRI, SRM, SRPRB, SSBP1, SSBP4, SSNA1, SSR2, SSR3, SSR4, SSU72, ST7, STAC3, STARD10, STIMATE, STMN1, STMP1, STN1, STOML2, STT3A, STUB1, STX4, STX8, STXBP2, STYXL1, SUB1, SUCLG1, SUGP1, SUGT1, SUPT3H, SUPT5H, SUPV3L1, SURF1, SURF2, SVBP, SVOPL, SWI5, SWSAP1, SWT1, SYNGR2, SYS1, TACC3, TACO1, TACR2, TAF10, TAF9B, TALDO1, TAP2, TARBP2, TARDBP, TATDN1, TATDN2, TAX1BP3, TBC1D15, TBC1D3L, TBC1D7, TBCB, TBK1, TBL3, TBX1, TCAP, TCEA2, TCF15, TCTN3, TDRD3, TECR, TEDC1, TEDC2, TESC, TESK1, TEX10, TEX264, TFPT, TGFB1I1, THADA, THOC1, THOC6, THOC7, THOP1, THYN1, TIGD5, TIMCC, TIMM10, TIMM10B, TIMM13, TIMM17B, TIMM22, TIMM50, TIMM8A, TIMM8B, TIMM9, TIMP1, TINAG, TIPIN, TK1, TLE5, TMA7, TMED3, TMEM106C, TMEM120A, TMEM121, TMEM126A, TMEM134, TMEM138, TMEM141, TMEM147, TMEM156, TMEM160, TMEM191B, TMEM205, TMEM208, TMEM216, TMEM219, TMEM222, TMEM234, TMEM238, TMEM240, TMEM256, TMEM258, TMEM39B, TMEM53, TMEM54, TMEM62, TMEM81, TMEM86B, TMEM89, TMEM91, TMPRSS5, TMPRSS9, TMSB10, TMSB4X, TMUB1, TNFRSF25, TNFRSF4, TNNC1, TNNC2, TNNI3, TOM1, TOMM22, TOMM40, TOMM5, TOMM7, TONSL, TOP1MT, TOP2B, TOR2A, TP53AIP1, TP53I13, TPGS1, TPM2, TPRN, TRAIP, TRAPPC1, TRAPPC13, TRAPPC2L, TRAPPC3, TRAPPC5, TREX2, TRIM28, TRIP6, TRIR, TRMT1, TRMT112, TRMT5, TRMT61A, TRMU, TROAP, TRPT1, TSEN54, TSFM, TSLIG1, TSPAN12, TSPAN33, TSPAN6, TSPO, TSR1, TSR2, TSR3, TSSC4, TST, TTC1, TTC12, TTC39C, TTK, TUBA1C, TUSC2, TUT1, TVP23C, TWF2, TXN, TXN2, TXNDC17, TXNL4A, TXNRD2, U2AF1L4, UBA52, UBAC2, UBALD1, UBC, UBE2C, UBE2D4, UBE2F, UBE2J2, UBE2L3, UBE2M, UBE2S, UBE2T, UBL5, UBL7, UBXN1, UBXN11, UBXN6, UCHL3, UCN, UCP3, UFC1, UFD1, UFSP2, UGGT2, ULK4, UPP1, UQCC2, UQCC3, UQCC5, UQCR10, UQCR11, UQCRB, UQCRH, UQCRHL, UQCRQ, URM1, UROS, USP12, USP37, USP47, UTP6, UXT, VAMP3, VAMP4, VAMP8, VAV3, VAX2, VCF2, VCX, VCX3A, VCX3B, VDAC2, VDAC3, VEGFB, VGF, VIRMA, VKORC1, VMA12, VPS28, VPS45, VPS4A, VPS50, VPS8, VRK1, VTI1B, WASHC1, WDHD1, WDR13, WDR18, WDR19, WDR46, WDR70, WDR74, WDR75, WDR83, WDR83OS, WDR89, WFDC3, WFIKKN1, WRAP53, XAB2, XAGE3, XPO4, XRCC4, XRCC5, XRCC6, XTBD1, YBEY, YDJC, YIF1A, YIF1B, YIPF1, YJEFN3, YJU2, YWHAE, ZBED5, ZBTB48, ZCCHC10, ZCWPW1, ZDHHC12, ZDHHC16, ZFAND2A, ZFAND2B, ZFPL1, ZFPM1, ZGLP1, ZMAT2, ZMAT5, ZNF155, ZNF19, ZNF205, ZNF227, ZNF24, ZNF248, ZNF254, ZNF260, ZNF266, ZNF283, ZNF296, ZNF3, ZNF32, ZNF329, ZNF354B, ZNF358, ZNF408, ZNF414, ZNF416, ZNF420, ZNF428, ZNF432, ZNF433, ZNF44, ZNF443, ZNF444, ZNF451, ZNF468, ZNF470, ZNF480, ZNF483, ZNF511, ZNF530, ZNF544, ZNF559, ZNF562, ZNF576, ZNF579, ZNF580, ZNF581, ZNF586, ZNF587B, ZNF593, ZNF600, ZNF622, ZNF628, ZNF638, ZNF653, ZNF668, ZNF682, ZNF684, ZNF688, ZNF692, ZNF761, ZNF771, ZNF773, ZNF775, ZNF784, ZNF787, ZNF799, ZNF81, ZNF836, ZNF837, ZNF846, ZNF880, ZNHIT1, ZNHIT2, ZNRD2, ZPR1, ZRSR2, ZSCAN1, ZSWIM7, ZYX
Column: jcav12p5181s1.xlsx-工作表4-Symbol
Caption: Supplementary data  Click here for additional data file

Paper: PMC8317529 (part 3 of 5)
